Gene lists read by software from the paper's tables and supplementary files (Rummagene). Names were converted to human gene symbols, whatever the organism studied; row order is not kept.

Genes (29): VEGFD, COL1A1, CALR, COL18A1, VEGFC, GREM1, PTMA, TIMP3, COL4A4, HSPG2, COL4A1, HMGB1, SLIT2, APP, TNC, PDGFC, COL4A5, COL4A2, FN1, THBS1, ARF1, FAT4, SEMA6D, COL4A3, CALM1, GNAS, ANGPT2, VEGFA, COL1A2
Column: Table_8.xlsx-L-R_Pericytes_EC-Pericytes
Caption: in TCMR and borderline samples using L-R analysis ( Figures 4E, F ) ( **Supplementary Tables 7, 8**)  Click here for additional data file

Genes (16): ROBO4, SLC45A3, CD93, PTPRB, KDR, FLT4, NT5E, SCARF1, THBD, CHRM3, TLR4, TIE1, SCARB1, GPC1, DCHS1, VIPR1
Column: Table_8.xlsx-L-R_Pericytes_EC-EC
Caption: in TCMR and borderline samples using L-R analysis ( Figures 4E, F ) ( **Supplementary Tables 7, 8**)  Click here for additional data file

Genes (40): HLA-A, WNT3, HLA-E, ADAM17, TGFB1, HMGB1, THBS1, WNT7A, APP, LIF, PTMA, ITGB3BP, SLIT2, CALM2, HLA-C, PDGFC, SLIT1, MMP7, SPP1, PSEN1, COL6A1, HSP90AA1, COL4A3, WNT2B, GNAS, GNAI2, C3, COL1A2, SEMA4D, COL4A4, B2M, FYN, FARP2, CALM1, SYTL3, COL18A1, FN1, CALCB, PTH, CALR
Column: Table_8.xlsx-L-R_T_cells_EC-T_cells
Caption: in TCMR and borderline samples using L-R analysis ( Figures 4E, F ) ( **Supplementary Tables 7, 8**)  Click here for additional data file

Genes (38): SCARF1, PDE1C, RAMP3, NCSTN, ITGA2, CALCRL, ACVRL1, EGFR, VIPR1, SLC9C2, LIFR, LRP6, THBD, ITGB3, ADCY1, ROBO1, FLT4, PLXNA2, SDC2, ITGA8, SDC4, NRXN1, GRM7, CD151, PLXNB1, KDR, SLC16A4, PLXNA3, APLP2, CAV1, CD109, THY1, AQP6, HFE, MYLK, ITGA5, FZD4, TGFBR1
Column: Table_8.xlsx-L-R_T_cells_EC-EC
Caption: in TCMR and borderline samples using L-R analysis ( Figures 4E, F ) ( **Supplementary Tables 7, 8**)  Click here for additional data file

Genes (1984): U2SURP, APBA2, PAX8, GALNT11, UQCC1, UBE2W, CCL5, MDM2, ARL4C, HNRNPA2B1, CDK13, CALM1, TASOR2, LCK, USP16, SIRT1, PLEKHA2, KDM7A, KAT2B, DLG2, AK3, C6orf62, MGAT5, EXOC1, PRKD2, PTER, YTHDF2, MYCBP2, FNDC3B, CCDC57, PSMB9, PRKAG2, DAPK1, CERT1, SLC11A2, YME1L1, PTPN9, DYRK1A, SEPTIN1, FMNL3, SOS1, PRIM2, OTULIN, SGPP1, ATP11B, RNF38, FAM117B, MEF2B, ZGPAT, ZEB1, SH3KBP1, MTCH1, UBXN2A, TAOK1, GIMAP7, CMSS1, NUP214, PRKCE, NUMB, DNAJC13, RNF13, ZEB2, NCOR2, PPFIA1, MECP2, INO80E, LRRFIP2, SLAIN2, PTPRJ, ATXN2, PCBD2, TAP1, CEP135, ARL8B, CCNT2, DECR1, ST3GAL1, ABLIM1, MYBL1, ARL17B, LMO4, RFTN1, SEL1L, ARSB, ARIH1, DDX42, DHTKD1, MAN1A1, ASXL1, RAD9A, KANSL3, STX16, COL4A3, CHST11, TBC1D1, RPL13, ELF4, SYMPK, DENND1C, COP1, ANKRD28, COA1, CTNNBL1, C2CD3, HNRNPR, CREB1, PMM2, WASF2, INPP4B, CACUL1, RALGAPA2, GSK3B, PBX4, MPHOSPH8, SAMD3, SPAG9, CD58, NCOA1, SETDB2, SRSF5, TMEM131, LPXN, TGFBR1, ZNF710, NME7, FOXN2, WDR59, KCNQ5, OXNAD1, IMMP2L, PPP6R3, HPCAL1, PRDM4, QKI, ARL15, SHISA5, MBTPS1, PTPRC, NISCH, PHF20L1, MIA3, NFKB1, NAA16, RHBDD1, RASSF3, IARS1, SNTB1, ARID1B, KDM2B, RGS12, FBH1, NASP, GALK2, DCAF10, IQSEC1, PRR5L, RPAP2, PRKN, NCOA2, ATG7, ILRUN, PHC3, IKZF1, AGK, ZNF160, HNRNPM, MTHFD1L, NBAS, LITAF, MARF1, RASGRF2, TCF12, AP3S2, CAB39, USO1, NLGN1, MGMT, FAM91A1, FRMD4B, GNG2, WIPI1, OPA1, SHTN1, SPTAN1, IQCB1, FANCL, JADE2, AKAP9, TPK1, NAP1L4, GLYR1, MVP, CD53, ZNF236, SUPT3H, SELENOO, CENPP, IFNGR2, ZYG11B, SPTLC1, BTBD9, VTA1, EIF4A1, CRIM1, PSEN1, EPC1, SEC14L1, MVB12B, KDM4B, DOP1A, DEAF1, CD74, RFX7, USP25, TUBGCP2, SAP130, WSB1, UBE2K, FBXL17, PRR14L, APBB1IP, MAPK8, CLIC5, RBM25, EVL, UBA3, MT-CYB, SNX6, EHBP1L1, MECOM, CD96, IRF2, USP15, KLC1, UBE2H, SIL1, CYTH4, SCMH1, ZNF148, JAK3, TBK1, PCSK7, LRSAM1, UBR2, KLHL6, SPN, STAMBPL1, HELB, MNAT1, LRRC8B, RASA3, ARPC1B, CYTIP, PCED1A, CTNNA1, CSTF3, UPF2, CNOT1, IL12RB1, RPS6KB1, SUZ12, ZNF827, VAC14, CD2, MDM4, MCL1, S100PBP, ACAD11, L3MBTL4, RALY, VPS41, CLNK, INPP5F, NUDCD3, OCIAD1, MLXIP, BTAF1, WBP1L, TIAM2, CSK, ARRDC5, TTC13, PLCB1, RUFY3, RBM27, HNMT, GPM6A, AMBRA1, KIF1B, UNC13D, ANK3, SH2B1, TSG101, RBMX, LRMDA, GAS7, ITGA4, RPS6KA3, MAN1C1, NGLY1, TSC22D2, FUT8, LMBRD1, ANO10, ZNF26, TLE4, CARD11, SPTBN1, SLC30A9, WDFY3, KLHDC4, GNB1, ANKS1A, GALNT2, CUL1, B2M, TTC3, NUP98, AGPS, RAB10, DIDO1, SLC26A3, TTN, CHCHD3, SAMD9, PRKCB, IGBP1, NEK9, RHBDF2, PRRC2C, ITPK1, DCAF6, MYO1E, KDM3B, FBXO28, TRIM33, CEP192, ABCC5, MCTP2, VAV3, DUT, SLA2, PTBP3, RNF216, PIP5K1B, ADK, SLC8A1, NEBL, IRAK4, CERS6, RFX3, EIF4A2, ARHGEF12, PDE4B, MT-ND6, DPF3, RABGAP1, SRGN, PPP1R10, CHIC2, RUNX3, LCLAT1, RPS6KC1, CRADD, TANGO6, HOOK3, ZNF600, FYN, PPP2R5C, CSDE1, SNX10, CFDP1, ZNF266, SNRNP200, ZNF652, CELF2, UBE2G1, NCOA3, ARHGAP15, ARHGAP10, ULK4, CRTC1, SRRM1, ZDHHC20, MKRN1, ETF1, PANK2, FNIP1, USP12, ATP6V1A, EXT1, SPPL3, ATXN3, FYCO1, FHIT, ABCA5, POU2F1, RNF114, HAVCR2, ING5, CASP8AP2, BABAM2, TRAPPC8, STXBP5, ARB2A, BCR, MTR, TMCO4, ZNF506, TOM1L2, GRAMD1A, LARP4B, RSAD2, ACTB, RALGDS, GOPC, HERC2, ZMYM6, CD247, PTGDR, RSBN1, UBA6, CDC42, TUT4, RPS19, KCNMA1, D2HGDH, LRCH1, KLF6, ODF2, RASA1, ZFAND6, IMMP1L, STRADA, NUP205, CDK8, STARD9, SLC17A1, CDC73, HERC6, SLC38A1, GPR174, RAPGEF1, MYO5A, CCAR1, PRPSAP1, HLA-A, TXK, ETV6, CD226, VPS9D1, NF1, SIK2, JADE1, EIF4G3, ARHGAP24, FAM222B, UBL3, MTDH, AKAP13, ZMYM5, ZNF808, MIOX, STOX2, SLC25A16, CENPC, PRKAR2A, VTI1B, PDIA3, SLC7A6, PTBP2, RUNX1, CFLAR, ABCD3, ANKH, UTRN, KIF21A, ST6GAL1, AVL9, NEK7, SAP30BP, PSTPIP1, DGKD, SNX4, FAF2, RHOT1, DPP7, UBE2F, PTPRA, CASK, ZCCHC2, FXR1, MICU2, CDK12, FOXJ3, NDFIP1, LRRC8D, RABGEF1, FAM120A, ZFYVE28, RPS4Y1, TRIM14, KIDINS220, ACSF2, SP100, ZBTB20, LRRK1, PTPN7, TTC19, SENP6, CNNM2, GAPVD1, PLEKHA7, PPP1R2, ATRX, CLASP1, ACSL3, HDAC8, ANKRD13D, GALNT7, NDE1, ITGAD, RPS24, ETNK1, MAP4K3, MAP3K4, SCYL2, NF2, DTNB, CBFB, UBAP2, NPIPB4, GNAQ, GAB2, STAT2, ZMYND8, TBC1D5, BBS9, UBE2L6, RUFY1, CTDSPL2, LSM14A, QRICH1, ADCY9, TVP23C, RASA2, ERMP1, ZBTB1, STAM2, KATNIP, PHF21A, EMSY, GPBP1L1, MBOAT1, ENSA, IRF3, ZNF292, PAXBP1, ATP11A, FMNL1, CHD1, TMEM181, ITGA2, SCAF11, CD46, SLC9A9, HCLS1, ATXN10, OPTN, FBXW4, PUM3, SMAP1, EZH2, CTBP1, DOP1B, TNPO1, ATXN7, LMF1, XRCC5, DENND1A, MAST4, SFI1, SND1, ZC3HAV1, MYO1F, ODF2L, CCDC144A, FAM53B, WARS1, FAN1, BIN2, NRDE2, TOX, EP400, ABCC1, SHFL, MICAL1, DNMT1, SUFU, ZFHX3, ARHGEF1, PHLPP1, PDE7A, NLRP1, BBX, UBE3C, SRGAP2, PPP2R3C, ZNFX1, ARMH3, RBBP4, SEMA4D, RASSF4, GALM, CAMK2D, LUC7L2, SRSF4, HSD11B2, JAZF1, PLCG1, KIF21B, KCTD13, RAB1A, DOCK8, NMT2, WDR33, RIPOR2, CTCF, USP20, GPCPD1, CUL3, RAD54L2, KIAA0232, RNF34, ANKIB1, HSH2D, PPHLN1, JARID2, CORO7, AKAP8L, CDC42SE1, ERP44, TNIK, SMARCC1, TGFBR2, FAR2, THEMIS, HIVEP2, PIK3CD, R3HDM2, ATP2C1, MT-ATP8, PRKDC, PPP2R5A, TOGARAM1, WRN, NIPAL3, NHS, RC3H1, TBCK, EWSR1, CIRSR, CELF1, LARP4, TSC22D1, MED15, PLCL1, YWHAZ, RCOR1, CD163, ZNF609, MAGED1, CSNK2A1, PRMT3, ADAP2, FTO, UBE2E2, ECPAS, CHD8, FGGY, SUCO, CCDC88B, AKR1A1, GLG1, MIDEAS, EIF4G2, LCP2, MRPL1, DDX60, ABHD17A, WIPF1, TNS3, LTN1, CCM2, SMARCA4, SLC60A2, PARP14, CSTPP1, CHD4, NDFIP2, KCNAB2, CCDC69, MACROH2A1, IGF2R, ATF6, GFOD1, FAM228B, SLC17A3, GGA2, GOLGA8A, TBCD, SAP25, ENOX2, ATG5, IKBKE, SLC24A3, MED13, PRPF3, UBE2D2, CNOT4, TRIM56, HMOX2, SLC35A3, MCM9, MACF1, SREK1, HDAC4, ARHGAP25, NAGK, PABPN1, ZNF207, DCAF7, AP3B1, FANCD2, ARNT, COPB1, TMPO, RPL10, TNRC18, KLF13, SPIDR, SYNE2, ELAVL1, MAP4K5, PGGHG, BTN3A2, XRN1, DDX5, ASCC3, NFIC, AGAP1, RAB3GAP1, SEC16A, HCK, TMEM168, VWA8, ARID3B, MAP2K4, EIF2AK2, ITGAX, FBXL4, PIP5K1A, PPP3CA, TM7SF3, ZSWIM6, WDR11, ADAM28, GCNT2, TRAFD1, PRKAA1, RBM33, ANKDD1A, IKBKB, IQGAP2, KDM5A, SLC38A6, DGCR2, UBE3A, ANKRD36, GATAD2B, CSGALNACT2, TIAM1, MAPRE2, TRAPPC12, OFD1, MLLT3, ZNF800, MAML2, SLAMF6, TNFSF10, FAM133B, MAPK14, TRIM27, TRPM3, HDAC7, GPD2, AFF4, ELP2, ARID5B, CDK5RAP1, ACIN1, STK17A, TTBK2, ATP10A, DSE, DCP1A, POLR2J3, DOCK9, HNRNPD, ST8SIA1, EIF5B, SON, THRAP3, CMTR1, ANKHD1, ADAM17, UBE2D3, WWP2, RAB27A, MZF1, KDM5D, AXIN1, WDPCP, TBL1X, ZNF346, STX18, EEF1AKMT2, PPP1R21, RNF125, KTN1, FCHO2, GBP5, HLA-DPB1, DIAPH2, TESPA1, WDFY1, LY75, PIEZO1, MOSMO, PEX13, MT-ATP6, RHOH, TMEM63A, ADGRE5, MPPE1, GALNT10, HLA-B, IRF1, TPD52, CD44, DIS3L, NOL4L, EPS15, STAU2, PISD, ATF7IP, CHKB, TBC1D22A, TNK2, CASP4, SMG1, TAOK3, CEP290, SRRM2, DCAKD, ACTN4, POGZ, MTSS1, TAF1D, ZRANB3, ACACA, MX2, FAM193B, DIPK1A, ZDHHC14, THOC2, PAM, MT-CO2, IL7R, DNAJC5, ORC2, RCSD1, ARAP2, USP48, APOL3, CAPZA2, TBC1D14, GTF2I, IPO7, DDX24, SMC4, TYMP, NFATC2, ANTXR2, TM2D1, TSLIG1, XYLT1, KLHL20, NBDY, GLB1, LSM8, COPA, ZNRF2, LIMD1, ATR, STAB1, MX1, UBQLN1, LNPEP, VPS13D, PDE4D, PIGG, BAZ2B, CCNI, SEL1L3, HIPK2, CCDC92, HERPUD2, SP3, GCNT1, ANAPC7, MAP3K3, NFATC1, PARD3, EXOC7, RTF1, ITFG1, ZAP70, STAT4, ALPK1, CEP85L, CLPTM1L, CYP20A1, TMEM117, GATAD2A, PSME4, AUH, SPATS2L, CREBRF, ST8SIA4, PTH2R, CD300A, SLAMF1, GNAI3, LRCH3, AFG2A, FBXW8, ARID2, ARHGEF7, ZDHHC21, CUL4A, SRSF3, PPP6R2, CIRBP, XKR6, RAB3GAP2, ATP2B4, MAEA, RBM39, TERF2IP, ARPC2, APAF1, AGTPBP1, CLASRP, ITSN2, ZNF831, KAZN, FUS, SF1, ZNF44, RASSF1, N4BP2L2, NR3C2, USP42, ZC3H7A, ATXN7L1, SUPT20H, BLTP3B, AQR, RREB1, CDH6, GRAMD1B, NR3C1, RBM26, TTC39B, OSBPL9, CD47, ZHX2, LIMS1, CCND3, MTF2, TANK, STAT1, GTPBP4, KAT6B, EFR3A, SFXN1, HMGB1, PLXNC1, TTLL3, SEPTIN7, ARMC8, GPR107, ABI1, XPO1, SMG7, SQSTM1, ATXN1, RNF145, RANBP9, PITPNM2, NUP160, AGFG2, PHYKPL, BRF1, EPB41L3, ZMAT1, RSRP1, RUNX2, DYNC1H1, TGFB1, VPS37B, HIBADH, ADD1, HTT, NSD1, GON4L, ACYP2, LARS1, MSN, DNAJC1, CCND2, FBXW11, N4BP1, ATAD3B, CD8A, DHFR, TPT1, KMT2D, GSAP, EFTUD2, FOXO3, COMMD10, ZNF638, UBE2I, PTPN22, PICALM, ABHD3, KCNJ15, RRBP1, MRTFB, KAT6A, LPAR6, TMEM165, TLK2, PILRB, ZNF124, MADD, CTSD, ELMOD3, MRPL20, MARK2, ATP2A2, SOS2, ANAPC16, SEPTIN11, HIBCH, ATG2B, SEPTIN6, XPO7, RERE, VPS4B, SIDT1, NLRC3, GGA3, LCORL, VPS29, PRKCH, KLRD1, COBLL1, RBM23, CLEC16A, CHD6, TET2, PPP1R16B, VPS8, ILF3, ARID4B, XPR1, HEG1, PNISR, ZCCHC7, ABTB3, UVRAG, RELL1, NVL, ZFAND3, C19orf12, EDARADD, HDLBP, PDPR, ZMIZ1, ANKRD12, CCNH, EXOC4, FAM13B, SLC20A2, MSI2, TPM3, CDYL, TAP2, EXOC2, SDCCAG8, TBL1XR1, NEK1, TPST1, LYRM4, APOL6, DHX36, PBX3, USP34, PNPT1, FAM3C, GPRIN3, SETBP1, GMDS, OSBPL8, UBAC2, MRTFA, EEFSEC, PREX1, KLRG1, TRPC4AP, HLA-E, IFFO1, USP36, TUBGCP3, CALM2, SLC22A12, TSPAN14, KRIT1, VMP1, MBNL2, MED14, PLAGL1, MAP2K2, ZNF277, GCC2, ZNF544, ERI3, ZDHHC17, SCLT1, FBXO11, EPB41, PPP3CC, SMURF2, LBR, CDYL2, ELMO1, PTCD3, SASH1, YY1, IL6R, SKAP2, OSBPL3, PRKCA, TRPM2, FARS2, MEF2A, RAB35, ZNF407, CDC14A, WAPL, PKNOX1, NUP93, CHD9, SETD3, DAG1, PAG1, SCAMP2, INPP4A, RIC1, PCBP2, IPCEF1, CWF19L2, TEP1, NEMF, CA5B, ATF7, SEC24A, N4BP2L1, DNAJB14, DAP3, SPECC1L, GGNBP2, RBM17, TMEM135, PRODH2, TUBGCP6, TRANK1, SRPK2, YWHAE, TIA1, CCNT1, USP14, PCNX1, JAK1, NUBPL, STK24, TP53BP1, PAN3, BCKDHB, COL4A4, TENT2, DRAM1, LEF1, GIGYF1, DPYD, TNFAIP8, CTBP2, CASP8, SLC23A2, SERINC1, ERAP2, SH3BP5, PIGB, CPEB3, PIK3AP1, COQ4, DICER1, TM9SF2, GIMAP5, LCP1, AHNAK, TAFA1, LUZP1, LUC7L3, DARS1, MBNL1, KMT5B, GNPTAB, VRK2, SERTAD2, TRPS1, RHOA, CBLB, MT-ND4L, RNMT, LAIR1, TBC1D4, ARMH4, USP7, BCLAF1, VTI1A, KANSL1L, RBMS1, HGSNAT, DIP2B, TMEM91, GABPB1, MTCL2, SLC4A4, ZCCHC8, PIK3C3, NCK2, ZBTB7A, RNF19A, CANX, TMEM106A, PTGES3, FLNA, CLOCK, CRYZL1, AP2B1, PLEKHO1, TNKS, TRIM37, ZMYM2, YTHDF3, AKAP7, ITPR1, PPP2R2B, ATF2, EXOSC10, TNFAIP2, TSPAN5, PPP3CB, CYB5R4, ARFIP1, DDX60L, OGT, B4GALT1, ERC1, SEC62, ATF7IP2, PTK2B, INPP5B, RPS6KA2, PPTC7, CPSF6, SAMHD1, LAPTM5, THOC1, TTC7A, STX5, CDC25B, RPRD1A, VOPP1, CDK14, GOLGA4, ATRN, GCH1, MAVS, MPHOSPH9, ELOVL5, IL10RB, TPR, DGLUCY, RBCK1, PRKCQ, SCML4, MKNK1, UBE2B, RAI1, CPNE1, AOAH, FKBP5, PYHIN1, SPATS2, KPNB1, SPATA13, SENP7, STRBP, MAP2K1, GBP2, TOX2, SPPL2A, PCF11, NT5DC1, RAPGEF3, L3MBTL3, DOCK2, ARHGEF3, UBASH3B, SP140, STIM2, PELI1, MDFIC, DISC1, ATF1, PSPC1, YLPM1, BRWD3, RAP1GAP2, PLEKHM2, NSD2, HNRNPH1, KPNA6, GLMN, SUCLG2, MICU1, SIPA1L1, P2RX7, CDK19, PRPF8, RAD51B, KIF1C, RBPMS, DDHD1, SLC25A12, PITPNC1, GBE1, USP10, ZNF280D, PILRA, RAB11FIP2, CHM, RB1CC1, PHEX, ZFP36L1, MTM1, DHX9, PI4KA, OLA1, PTPN18, IPO9, CAP1, BOD1L1, PDXDC1, IFI44, TUBGCP5, C11orf58, RPL41, PHACTR2, PRMT2, DENND1B, ZBP1, ANKRD44, CCDC7, SELENOF, PPP5C, UTY, KLHDC10, SAFB, PCNX4, LPP, FAM111A, NCKAP1L, DGKH, LAP3, MCUB, DEPTOR, ITGB2, CNN2, ATP8A1, HEATR5B, DNAJC3, WDFY2, PCM1, SLC12A1, CERS4, MSL2, TYW1B, MYO15B, ARIH2, PIBF1, GNAI2, MFSD11, TC2N, TMBIM6, TDRD3, SP110, GPI, UMAD1, WDR20, SIMC1, SRBD1, RIPK1, CDC37, ABCA7, ERCC6L2, CAPZA1, BCL11B, UBR4, TAX1BP1, RNF115, RAP1A, METTL15, QTMAN, ZNF267, NAA25, DNM2, BCL2, TPST2, MT-CO1, FBXL5, CLIP4, ATOSA, FGD4, NRP1, WDR7, NAA15, SCP2, RICTOR, ARHGEF6, STARD13, HLCS, SLF2, SAT1, PTPRM, IFI44L, DGKZ, ACTR3, TASP1, DOCK11, ASXL2, PDCD6IP, EIF4B, COL18A1, CARMIL1, ZBTB38, WWC3, GABPB2, SLFN12L, ATAD1, KIAA0319L, PRORP, PPARA, PABPC1, NUCB1, ABCC4, PARP9, FBXW7, GPC5, LSP1, LARP1, BIRC6, SKIC3, PALM2AKAP2, PRDM2, UBE2R2, STK38, GRK5, MAML1, NAALADL2, LCOR, TMC6, INSR, SKAP1, PIK3R1, TRIM25, SUPT6H, VEZT, PPP2R2A, PHF20, PEAK1, PFKL, LRRK2, PREP, SLA, TNRC6C, DTD1, ERBB4, SESTD1, HNRNPDL, PTK2, EXOC5, PSD4, SAMD9L, TDRD7, SCAF8, AGFG1, CALCOCO2, XPO4, RLF, R3HDM1, PTPN1, RAP1GDS1, API5, RASAL3, FRYL, SAMD8, MTMR1, TAB2, TASOR, SLC12A3, SLC39A10, ILKAP, BICD1, KLRK1, PDS5A, TOR1AIP1, DYNC1LI2, NAB1, EZR, CREBBP, PPP1R13B, GARRE1, ITGAL, ABL1, RAF1, PARP12, WDR70, MTMR3, ARFGEF2, TSHZ2, CD84, DENND6A, PRPF38B, RBPJ, GTF3C2, RHOT2, IFI16, FEZ2, TBC1D2B, FRAS1, ABL2, TRIM66, CHD3, DDX3Y, TRAPPC9, DENR, ICE1, PAK2, RANGAP1, FARP1, MBD3, HECA, PRKACB, DDX10, PECAM1, TYK2, ZNF737, PNN, ATP6V1C1, RAP1B, SESN1, BLTP1, PPP3R1, RFFL, SUN2, TSC2, CBL, MORC3, TAF1, PRRC2B, NBEAL2, CSNK1G1, MTO1, ARHGAP30, FAM120B, PSMF1, RBM6, HECTD4, MAN2A1, UBP1, URGCP, FRS2, REPS1, CARF, RMDN1, TRIP4, GDI2, AKT3, SPP1, CWC27, NOL10, ARAP1, MED27, PRDM1, RARS2, TTC28, ALCAM, RGS3, MAP3K5, WNK1, TMBIM4, AOPEP, SLC45A4, IFIH1, RBM47, CCDC66, GPATCH2L, PUM1, DOCK10, HERC3, NCALD, SBF2, ZNF708, TAPBP, ANKRD13C, CEMIP2, MFSD12, HEATR5A, PKP4, CLSTN1, SLC38A10, PDE10A, RALGPS1, FUBP1, HUWE1, SH3GLB2, IL2RB, JAKMIP2, LILRB1, SLC44A2, PLCL2, KIF5B, RAB2A, CDRT4, CERS5, EPSTI1, RABL6, ZNF451, HYCC2, INO80, PIK3CB, CMTM7, BCAS3, NSRP1, BPTF, LIN52, GNA13, LYST, AAK1, CD38, PHACTR4, ABR, MLLT10, HP1BP3, NCOA7, MARCHF7, USP9Y, ITGA1, ACBD6, SEM1, PSMD11, IFI6, PLAC8, DYM, DCAF5, DDI2, PAPOLA, CREB3L2, SCAPER, PHIP, ATP2B1, PDLIM5, HSPA4, HSP90AA1, FAM193A, SCO2, SMYD3, ARHGAP27, LDLRAD4, GPX3, FNBP4, N4BP2, PTPN4, ARL6IP5, FNDC3A, ADAMTS17, NRIP1, PRH1, AGO2, NUMA1, NDUFA10, REV3L, DOCK7, UTP6, MLLT6, PARP8, CNOT6L, SECISBP2, PKN2, ZCCHC10, BDP1, ATP2A3, TRAF1, TMOD3, PCGF5, DNASE1, PURA, MTERF4, DMTF1, USP4, REL, NDUFV1, MAU2, MARK4, CYBA, CHST12, ETS1, NEDD9, ETFA, KLF12, YEATS2, PDE3B, SMIM7, GOLGB1, TRIO, DPP8, SMAD4, COG5, ANO6, SUPT5H, URI1, GBP1, RAD50, ZNF654, ST6GALNAC3, EMB, IP6K2, TMX3, YIPF4, DCAF12, BACH2, THADA, CAMK4, TRPM7, BNC2, TRA2A, NPTN, HSPA9, PFKP, OGDH, SCFD2, SPAST, ZZEF1, ACBD3, LAT, EVI5, MT-CO3, PI4K2B, SLK, TMSB4X, SLC9A8, C1GALT1, PLEKHA5, MBD5, VPS36, GALNT1, HIP1, HNRNPLL, XAF1, TRIP12, UBE2G2, PARN, CRACR2A, CYLD, CCNL2, FOXO1, VPS13B, PDSS2, PDE7B, RABGAP1L, USP37, E2F3, RAB8B, ABCB7, INPP5D, CKLF, MAPK8IP3, SRSF11, ZNF83, RNASEH2B, TTLL5, RBL2, SAFB2, CYFIP2, PIP4K2A, RASGRP1, ANKRD26, VPS26C, RELCH, CRTC3, PTH1R, SUSD6, PLPP1, GLIS3, SORL1, BRD10, TCF20, GRB2, DGUOK, TBC1D16, PMS1, SLC16A7, CCNY, IREB2, XRN2, TARS3, PHF3, ARHGEF2, LLGL2, CCDC93, PPP4R3B, BTG1, SETD5, ADGRG1, ACSF3, MT-ND4, SLC2A13, ZNF75D, STK39, PKN1, PSMA1, ZFP90, HEXD, ARHGAP21, CCDC91, ANKRD36B, MMP24OS, SLC12A6, GTF2F2, MARK3, DNAJC11, NFE2L2, RPL13A, CDC27, BMPR2, VPS35L, DOCK4, EXOC6, HNRNPL, RIN3, CD2AP, DAPK2, ITPR2, ZRANB2, C2CD5, RTN4, TFDP2, LUC7L, FNBP1, PCMTD1, TFCP2, MAN1A2, CCDC88C, VPS13A, CAPN2, FTCD, ZNF791, CCDC12, LGALS9, RYBP, TOPBP1, ALG13, DPH6, MAD1L1, COMMD1, EEF1D, VAV1, MT-ND5, INTS6, TACC1, XPO6, CUX1, TRIM8, CASD1, SPOPL, DNMT3A, MYO9A, SIGLEC1, ZNF611, PHF11, ITCH, RAB6A, UBAP2L, ZMYM4, CORO1A, HMGN1, CTSZ, TRMT11, KDM4C, SETX, UGGT1, MEGF9, FBXO42, SRSF6, ZNF586, MTG1, UPF3A, AKAP17A, NUP88, FGD3, SACS, SPIN1, LASP1, GPBP1, NPHP3, CEP57, CGAS, PSAP, PPM1L, CPQ, SP4, PLSCR1, SH3BGRL, EHBP1, USP47, ADSS2, STAG2, FLI1, RNF4, GSN, SNTB2, DDB2, SLC33A1, KCNJ16, ELF1, DDX3X, ZNF512, UNK, KRCC1, TNKS2, IFNAR2, ITK, DIP2A, TRIP11, RAB14, SEPTIN9, SAMSN1, STK17B
Column: Table_4.xlsx-Tcells_BorderlinevsTCMR-gene
Caption: We identified differentially expressed genes in borderline compared to TCMR ( Figure 2A ; **Supplementary Table 4**)  Click here for additional data file

Paper: PMC10102512 (part 1 of 3)
